Gene lists read by software from the paper's tables and supplementary files (Rummagene). Names were converted to human gene symbols, whatever the organism studied; row order is not kept.

Genes (6): NPPA IL10 IL1B IL6 TLR4 NPPB
Column: CRP2022-8372707.nxml--Genes
Caption: Biosystems; Foster City, CA, USA. The sequences of the PCR primers are shown in **Table 1**  List of oligonucleotide primer sequences used in this studyBDR4ANPBNPβ-MHC (MYH7)IL-1βIL-6IL-10TLR4β-actin

Paper: PMC9553838
